Paper: PMC6491485
Gene lists read by software from the paper's tables and supplementary files (Rummagene). Names were converted to human gene symbols, whatever the organism studied; row order is not kept.

Column: 41467_2019_9913_MOESM4_ESM.xlsx-DEGs_Figure_2C_D-Comparison_LPS-BAL_CD14_CD16_MP_vs_HC_blood_classical_monocytes
Caption: We performed pairwise comparisons of DEGs of CD**1**  Supplementary Data 1
Genes (84): ADA, BATF3, BCL2, CCL18, CCL2, CCL23, CCL3, CCL4, CCL5, CCL7, CCR5, CCRL2, CD1D, CD22, CD244, CD274, CD276, CD36, CD79B, CD80, CD81, CD82, CD83, CD9, CDKN1A, CEBPB, CISH, CLEC5A, CSF1, CX3CR1, CXCL10, CXCL11, CXCL9, CXCR2, CXCR4, EBI3, ENTPD1, GBP1, GBP5, GPR183, HFE, ICAM1, ICAM3, ICOSLG, IFIT2, IKZF1, IL11RA, IL1A, IL1B, IL1RN, IL21R, IL7R, IRAK2, ITGAE, LAIR1, LAMP3, LCP2, LITAF, LTB4R, MAP4K1, MARCO, MRC1, MSR1, NFKBIA, NT5E, PDGFB, PLAU, PLAUR, PPARG, PPBP, PRDM1, SERPING1, SIGIRR, SKI, SOCS3, SRC, STAT4, TIRAP, TNFAIP3, TNFAIP6, TNFRSF4, TNFSF15, TNFSF8, TRAF1

Column: 41467_2019_9913_MOESM4_ESM.xlsx-DEGs_Figure_2C_D-Comparison_SS-BAL_CD14_CD16_MP_vs_HC_blood_classical_monocytes
Caption: We performed pairwise comparisons of DEGs of CD**1**  Supplementary Data 1
Genes (65): ATG10, BATF3, BCL2, C1QA, C1QB, C4BPA, CCL24, CCR5, CCR6, CD1A, CD1D, CD209, CD244, CD274, CD276, CD36, CD48, CD59, CD6, CD80, CD81, CD9, CDKN1A, CEACAM8, CFP, CISH, CLEC5A, CXCL10, CXCL9, FCER1A, FCGR2B, GBP1, GPR183, HLA-DPA1, HLA-DPB1, IDO1, IL21R, IL7R, IRAK2, IRF1, LAMP3, LILRA1, LILRA3, LILRA5, LITAF, MARCO, MRC1, MSR1, NFATC2, PDGFB, PLAU, PLAUR, PPARG, S100A8, S100A9, SELL, SERPING1, SIGIRR, SLAMF7, SLC2A1, SMAD3, SOCS1, TFRC, TIGIT, TNFRSF8

Column: 41467_2019_9913_MOESM4_ESM.xlsx-DEGs_Figure_2C_D-Comparison_SS-BAL_CD14_CD16_MP_vs_LPS-BAL_CD14_CD16_MP
Caption: We performed pairwise comparisons of DEGs of CD**1**  Supplementary Data 1
Genes (63): BATF, BCL3, CCL2, CCL23, CCL3, CCL4, CCL5, CCL7, CCR6, CCRL2, CD1A, CD209, CD22, CD6, CD82, CD9, CFP, CLEC4E, CSF1, CXCL10, CXCL8, ENTPD1, FCER1A, FCGR2B, GBP1, GBP5, HFE, ICAM1, IKBKE, IL18R1, IL1A, IL1B, IL1RN, IRAK1, IRAK2, IRF1, JAK3, LCP2, LILRA5, LILRB2, MAP4K1, MRC1, NFATC2, NFKB2, NFKBIA, NLRP3, PTPN22, RELB, S100A8, S100A9, SELL, SLC2A1, SMAD3, SRC, TNFAIP3, TNFAIP6, TNFRSF4, TNFRSF8, TNFSF15, TNFSF8, TRAF1, TRAF3, TRAF4

Column: 41467_2019_9913_MOESM4_ESM.xlsx-DEGs_Fig_3D_E-Comparison_LPS-BAL_DC2_3_vs_HC_blood_DC_2_3
Caption: We performed pairwise comparisons of DEGs of CD**1**  Supplementary Data 1
Genes (104): ATG10, BLNK, BST1, C1QA, C1QB, C2, C4BPA, C5, CASP8, CCL2, CCL20, CCL22, CCL3, CCL4, CCL5, CCND3, CCR2, CCR7, CCRL2, CD163, CD1D, CD2, CD22, CD244, CD274, CD276, CD36, CD40, CD79B, CD80, CD83, CD9, CDKN1A, CFB, CFP, CIITA, CISH, CLEC5A, CR1, CSF1, CSF3R, CUL9, CX3CR1, CXCL10, CXCL11, CXCL2, CXCL8, CXCL9, DUSP4, EBI3, ELP1, FCER1A, FCGRT, GBP1, GBP5, ICAM2, ICAM3, IDO1, IKZF1, IL11RA, IL16, IL1A, IL21R, IL6, IL7R, IRAK2, IRF3, ITGAL, KIT, LAMP3, LILRA1, LILRA2, LTB4R, LTB4R2, MAP4K1, MAP4K2, MAPK11, MAPK14, NCF4, NFKBIA, PDGFB, PLAU, PLAUR, POLR1G, PTPN22, S100A8, S100A9, SELL, SERPING1, SIGIRR, SOCS1, SRC, STING1, TIRAP, TLR4, TLR5, TLR8, TNFAIP6, TNFRSF11A, TNFRSF4, TNFRSF8, TNFRSF9, TRAF1, TRAF4

Column: 41467_2019_9913_MOESM4_ESM.xlsx-DEGs_Fig_3D_E-Comparison_SS-BAL_DC2_3_vs_HC_blood_DC_2_3
Caption: We performed pairwise comparisons of DEGs of CD**1**  Supplementary Data 1
Genes (76): ADA, ATG10, ATM, BATF, BLNK, C1QA, C1QB, C2, C4BPA, CASP1, CCL19, CCL2, CCL22, CCL8, CCR7, CD1A, CD1D, CD2, CD22, CD244, CD274, CD276, CD36, CD48, CD80, CD81, CD9, CEACAM8, CFP, CISH, CLEC5A, CSF3R, CXCL10, CXCL11, CXCL9, DUSP4, EBI3, EGR2, FYN, ICAM2, ICAM3, ICOS, IKBKB, IKZF1, IKZF2, IL1R1, IL6R, IL7R, ITGAX, LAIR1, LAMP3, LILRA1, LILRA5, LTB4R, MAP4K1, MARCO, MME, MRC1, MSR1, NOTCH2, PDCD1LG2, PDGFB, PLAU, PPARG, S100A9, SELL, SERPING1, SIGIRR, SMAD3, SOCS1, TNFRSF11A, TNFRSF4, TNFRSF8, TNFSF8, TRAF1, TRAF4

Column: 41467_2019_9913_MOESM4_ESM.xlsx-DEGs_Fig_3D_E-Comparison_SS-BAL_DC2_3_vs_LPS-BAL_DC2_3
Caption: We performed pairwise comparisons of DEGs of CD**1**  Supplementary Data 1
Genes (46): BST1, C1QA, C2, C8B, CAMP, CCL18, CCL2, CCL3, CCL4, CCL5, CCR2, CD163, CD40, CFD, CR1, CXCL10, CXCL11, CXCL8, CXCR2, EBI3, FCGR2B, FN1, GBP1, ICOS, IL1B, IL1RN, IRAK2, LILRA3, LILRA5, LILRB4, MARCO, MME, MRC1, MSR1, NFKB1, NFKBIA, PECAM1, PPARG, SELL, SLAMF7, SMAD3, SRC, TNFAIP3, TNFRSF4, TNFRSF9, TRAF1

Column: 41467_2019_9913_MOESM4_ESM.xlsx-DEGsFig_5A-Comparison_SS-BAL_AM_vs_LPS-BAL_AM
Caption: We performed pairwise comparisons of DEGs of CD**1**  Supplementary Data 1
Genes (57): BATF3, BCL3, C3, CCL18, CCL2, CCL20, CCL22, CCL23, CCL3, CCL4, CCL8, CCR5, CD40, CD48, CD6, CD80, CFB, CLEC4E, CMKLR1, CSF1, CTSG, CXCL1, CXCL10, CXCL11, CXCL8, CXCR2, EBI3, FAS, GBP1, GZMB, ICAM1, IKBKE, IL12B, IL18R1, IL1RN, IL7, JAK3, KCNJ2, LTB4R, NFKB1, NFKB2, NFKBIA, PAX5, POU2F2, RELB, SIGIRR, SLAMF1, SLAMF7, STAT4, TAP1, TLR2, TNFAIP3, TNFAIP6, TNFRSF4, TNFSF15, TNFSF8, ZBTB16

Column: 41467_2019_9913_MOESM4_ESM.xlsx-Gene_set_Fig_3B-Conserved_genes_defining_human_and_mouse_monocytes_macrophages_and_DCs
Caption: We performed pairwise comparisons of DEGs of CD**1**  Supplementary Data 1
Genes (17): ATG7, C1QA, CCL13, CD14, CD163, CD53, CEBPB, FCER1G, FCGR2A, IRAK3, KCNJ2, LAIR1, LILRA5, MAF, NOTCH1, TLR2, TLR4

Column: 41467_2019_9913_MOESM4_ESM.xlsx-Gene_set_Fig_3B-Unnamed_1
Caption: We performed pairwise comparisons of DEGs of CD**1**  Supplementary Data 1
Genes (8): BATF3, BTLA, CCR6, CD86, CIITA, CXCR3, KIT, TYK2
